Paper: PMC12620835
Gene lists read by software from the paper's tables and supplementary files (Rummagene). Names were converted to human gene symbols, whatever the organism studied; row order is not kept.

Column: Table5.docx-0-Gene_Code
Genes (17): ABCG2, ASPH, CASR, HES1, HEY1, HPRT1, IGF1, IGF1R, IGF2, IGF2R, INS, INSR, IRS1, IRS2, IRS4, JAG1, NOTCH1
